Paper: PMC4975548
Gene lists read by software from the paper's tables and supplementary files (Rummagene). Names were converted to human gene symbols, whatever the organism studied; row order is not kept.

Column: v1.xml-Table_1-Abbreviation
Genes (5): ASIC1, TRPA1, TRPM8, TRPV1, TRPV3
